Paper: PMC12375856
Gene lists read by software from the paper's tables and supplementary files (Rummagene). Names were converted to human gene symbols, whatever the organism studied; row order is not kept.

Column: sj-xlsx-2-bcb-10.1177_11782234251363665.xlsx-Pvalue2-Unnamed_1
Genes (271): ACAP1, ADA2, ADAMDEC1, AIM2, AKNA, ANKRD44, AOAH, APBB1IP, APOBEC3G, ARHGAP15, ARHGAP25, ARHGAP30, ARHGAP45, ARHGAP9, BANK1, BCL11B, BCL2A1, BIN2, BIRC3, BTK, BTN2A2, BTN3A1, BTN3A3, C11orf21, C16orf54, CALHM6, CARD16, CCDC69, CCL19, CCL5, CCR2, CCR5, CCR7, CD19, CD2, CD247, CD27, CD37, CD38, CD3D, CD3E, CD4, CD40, CD48, CD52, CD53, CD6, CD69, CD74, CD79A, CD79B, CD8A, CDC42SE2, CELF2, CFLAR, CLEC2D, CORO1A, CPNE5, CR2, CRTAM, CSF2RB, CST7, CTLA4, CTSS, CTSW, CXCL11, CXCL9, CXCR4, CXCR6, CYTIP, DEF6, DENND1C, DGKA, DOCK2, DOCK8, EOMES, EPSTI1, EVI2A, EVI2B, FAM78A, FCRL1, FCRL2, FCRL3, FCRL5, FCRLA, FERMT3, FGD2, FGL2, FMNL1, FYB1, FYN, GAB3, GBP1, GBP4, GBP5, GIMAP1, GIMAP2, GIMAP4, GIMAP5, GIMAP6, GIMAP7, GMFG, GNLY, GPR171, GPR18, GPR183, GPSM3, GZMA, GZMB, GZMH, GZMK, HCLS1, HCST, HLA-DMA, HLA-DMB, HLA-DOA, HLA-DOB, HLA-DPA1, HLA-DPB1, HLA-DQB1, HLA-DRA, HLA-DRB1, HLA-E, HLA-F, HVCN1, ICAM3, ICOS, IDO1, IGFLR1, IKZF1, IL10RA, IL12RB1, IL15, IL16, IL18BP, IL21R, IL2RB, IL2RG, IL32, IL7R, INPP5D, IPCEF1, IRAG2, IRF1, IRF4, IRF8, ITGA4, ITGAL, ITK, JAK3, JAML, KLHL6, KLRB1, KLRG1, KLRK1, LAMP3, LAX1, LCK, LCP1, LCP2, LGALS2, LILRB1, LPXN, LTB, LY9, LYZ, MAP4K1, MARCHF1, MCOLN2, MEI1, MFNG, MPEG1, MS4A1, MYO1F, MYO1G, NCF4, NCKAP1L, NCOR2, NFATC2, NKG7, NLRC3, NLRC5, NLRP1, P2RX5, P2RY8, PAG1, PARVG, PATL2, PAX5, PIK3AP1, PIK3CD, PLAC8, PLEK, POU2AF1, PPP1R16B, PRF1, PRKCB, PRKCQ, PSMB9, PTK2B, PTPN22, PTPN7, PTPRC, PTPRCAP, PVRIG, PYHIN1, RAC2, RASAL3, RASGRP2, RASSF5, RCSD1, RIPOR2, RNF166, RUNX3, SAMD3, SAMHD1, SAMSN1, SASH3, SCML4, SEL1L3, SELL, SELPLG, SEMA4D, SEPTIN1, SEPTIN6, SERPINB9, SH2D1A, SIT1, SLA, SLA2, SLAMF6, SLAMF7, SLAMF8, SNX20, SP140, SPOCK2, SRGN, ST8SIA4, STAMBPL1, STAP1, STAT4, STK10, STK17A, STK17B, STK4, TAGAP, TARP, TBC1D10C, TCL1A, THEMIS, TIGIT, TLR10, TLR8, TMC8, TNFAIP3, TNFAIP8, TNFRSF1B, TNFRSF9, TNFSF13B, TOX, TRAF3IP3, TRAT1, TRD, TRIM22, VAV1, VPREB3, WAS, WDFY4, WIPF1, XCL1, ZAP70

Column: sj-xlsx-8-bcb-10.1177_11782234251363665.xlsx-Sheet1-Table_S8_Genes_and_Probe_Set_IDs_of_Three_Published_Immune_Response_IR_Signatures
Genes (27): C1QA, CCL5, CD27, CD274, CD276, CD8A, CMKLR1, CXCL10, CXCL9, CXCR6, EOMES, GZMA, GZMB, HLA-F, IDO1, IFNG, LAG3, LY9, NKG7, PDCD1LG2, PSMB10, SPP1, STAT1, TBX21, TIGIT, TNFRSF17, XCL1
